Gene lists read by software from the paper's tables and supplementary files (Rummagene). Names were converted to human gene symbols, whatever the organism studied; row order is not kept.

Genes (6): C2 C3 C4A C5 C6 C7
Column: fpls-12-730181.nxml--Combination
Caption: were created to evaluate the accuracy of the entropy weight method for GY prediction. **Table 4**  Combination of different growth stages used in the model for grain yield predictionC1C2C3C4C5C6C7C8

Paper: PMC8721222
